Paper: PMC11966437
Source: Rummagene, which extracts columns of genes from supplementary tables. Genes are given as human symbols even where the study used another organism, and not in the table's order.

Column: fimmu-16-1556764.nxml-Table_3-Indexes
Genes (11): BCL2 C3 C4A CD40LG CD79A CRP CRYGD ESR1 FTO GPT YTHDF1

Column: Table1.docx-0-Parameter1
Genes (9): BCL2 C3 CD40LG CD79A CRP CRYGD ESR1 FTO YTHDF1

Column: Table1.docx-0-Parameter2
Genes (9): BCL2 C3 C4A CD40LG CD79A CRP CRYGD ESR1 YTHDF1
